Paper: PMC8212960
Source: Rummagene, which extracts columns of genes from supplementary tables. Genes are given as human symbols even where the study used another organism, and not in the table's order.

Column: Data_Sheet_1.xls-Table_S1-Supplementary_table_S1_Breast_cancer_associated_known_genes
Caption: lncRNAs and 13,356 PCGs. Processed gene expression data and clinical data were provided in **Supplementary Material**  Click here for additional data file
Genes (314): ABCB1 ACACA ACE ADH1B ADH1C ADRB2 AHR AIP AKAP10 AKAP13 ALDH1L1 APEX1 APOE AR ARL11 ATM ATR AURKA BACH1 BARD1 BCL2 BRAF BRCA1 BRCA2 BRIP1 BUB1 BUB1B BUB3 C1QA CALCR CASP10 CASP14 CASP8 CAT CBS CCND1 CCNH CDH1 CDK7 CDKN1A CDKN1B CDKN2A CDT1 CENPE CFLAR CHEK2 CLCA2 COL18A1 COMT CTCF CTLA4 CXCL12 CXCL8 CYP11A1 CYP11B2 CYP17A1 CYP19A1 CYP1A1 CYP1A2 CYP1B1 CYP24A1 CYP2D6 CYP3A4 CYP3A5 DHFR DMBT1 DMTF1 DNASE1 DNMT3B DPF3 DPYD DRD2 EBAG9 EGFR EHMT1 EHMT2 EP300 EPHX1 ERBB2 ERCC1 ERCC2 ERCC4 ERCC5 ERCC6 ESR1 ESR2 FANCA FANCD2 FAS FASLG FGFR2 FGFR4 GC GH1 GHR GHRH GHRHR GHRL GHSR GIPC1 GMNN GNAS GNB3 GP1BA GPX1 GPX4 GRB7 GSR GSTA1 GSTM1 GSTM3 GSTO1 GSTO2 GSTP1 GSTT1 GSTZ1 HFE HLA-DPB1 HLA-DQA1 HLA-DQB1 HLA-DRB1 HP HRAS HSD17B1 HSD17B2 ICAM5 IFNG IGF1 IGF1R IGFALS IGFBP1 IGFBP3 IGFBP7 IGHMBP2 IKZF3 IL10 IL1A IL1B IL6 INS INSR IRS1 IRS2 ITGA2 ITGA3 ITGB3 KDR KLK10 KLK3 KRAS LEP LEPR LHCGR LIG1 LIG3 LIG4 LPL LRP1 LSP1 LTA MAD2L1 MAD2L2 MAP3K1 MBD2 MC1R MDM2 MED1 MGMT MIEN1 MLH1 MMP1 MMP12 MMP13 MMP2 MMP21 MMP3 MMP9 MPO MT-ND2 MT-ND3 MTA1 MTA3 MTHFD1 MTHFR MTR MTRR MTUS1 MUTYH MYC MYCL MYLK2 NAT1 NAT2 NBN NCOA3 NEUROD2 NFKB1 NFKBIA NLRP2 NME1 NOS3 NPAS2 NQO1 NR3C1 NUMA1 OGG1 PARP1 PGAP3 PGR PHB1 PIK3CA PNMT POLB POLD1 PON1 PON2 POR POSTN POU1F1 PPARG PPARGC1A PPARGC1B PPP1R1B PPP2R1B PRDM2 PRKDC PRL PRLR PTEN PTGS2 PTPRJ PTPRT PTTG1 RAD23B RAD50 RAD51 RAD51C RAD51D RAD52 RASSF1 RB1 RECK RNASEL RNF139 S100A1 SERPINE1 SHBG SHC1 SHMT1 SIPA1 SLC19A1 SLC26A4 SLC40A1 SLC45A2 SMYD3 SNAI1 SOD1 SOD2 SRD5A2 SST SSTR1 SSTR2 SSTR3 SSTR4 SSTR5 STARD3 SULT1A1 SULT1A2 SULT1E1 TCAP TFR2 TFRC TGFB1 TGFB2 TGFBR1 TGFBR2 TIMP2 TIMP3 TMPRSS6 TNF TNFRSF10A TNFRSF10C TNFRSF10D TNFRSF1B TOPBP1 TOX TP53 TP53BP1 TP53I3 TP73 TPMT TTK TUBB TXN TXN2 TXNRD1 TXNRD2 TYMS UGT1A1 UGT2B15 UGT2B4 UGT2B7 UQCRFS1 VDR VEGFA WRN XPC XRCC1 XRCC2 XRCC3 XRCC4 XRCC5 XRCC6 ZNF350

Column: Data_Sheet_1.xls-Table_S2-Unnamed_1
Caption: lncRNAs and 13,356 PCGs. Processed gene expression data and clinical data were provided in **Supplementary Material**  Click here for additional data file
Genes (1380): AADAC AASS ABAT ABCA1 ABCA5 ABCA6 ABCA8 ABCB1 ABCC5 ABCC6 ABCC9 ABCD2 ABHD6 ABLIM1 ABLIM3 ABRACL ABTB3 ACAA2 ACACB ACADL ACCS ACKR3 ACO1 ACSL1 ACSS2 ACTA2 ACVR1C ACVRL1 ADAM12 ADAM19 ADAM33 ADAMTS1 ADAMTS14 ADAMTS18 ADAMTS5 ADCYAP1R1 ADD3 ADGRL2 ADH1B ADIPOQ ADM ADRA2A ADRB2 AFAP1L1 AGMAT AGPAT2 AHNAK AIFM2 AKAP12 AKAP19 AKAP5 AKR1C3 ALDH1A1 ALDH1A2 ALDH1A3 ALDH2 ALDOC ALG3 ALPK3 ALS2CL ALX4 AMMECR1 AMOTL1 AMOTL2 AMT ANGPT1 ANGPTL2 ANGPTL4 ANGPTL7 ANK2 ANKDD1A ANKRD29 ANKRD33B ANKRD50 ANKRD53 ANKRD65 ANLN ANO6 ANTXR2 ANXA1 ANXA3 AOC2 AOC3 AOX1 AP1S1 AP1S3 APBA1 APCDD1 APOB APOLD1 AQP1 ARAP3 ARC ARHGAP10 ARHGAP11A ARHGAP19 ARHGAP20 ARHGAP24 ARHGAP39 ARHGAP6 ARHGEF40 ARHGEF6 ARID5B ARL4A ARL6IP1 ARNT2 ARRDC3 ASB1 ASCL2 ASF1B ASPA ASPM ASPNAT ATAD2 ATF3 ATOH8 ATP1B2 ATP6AP1 ATP6V0B ATP8B4 AURKA AURKB AVPI1 AVPR1A B4GALT6 BACH2 BANK1 BARD1 BARX2 BBOX1 BCAS1 BCAS4 BCL6 BCL9 BGN BHLHE41 BHMT2 BICDL1 BIRC5 BMP2 BMP5 BMP6 BMPER BMPR1B BOC BRI3BP BRIP1 BTNL9 BUB1 BUB1B C11orf96 C14orf180 C19orf12 C1QTNF1 C1QTNF3 C1QTNF6 C1orf115 C21orf58 C2CD2 C3 C3orf52 C3orf80 C5AR2 C6 C7 CA12 CABLES2 CACHD1 CACNA1H CACNA2D1 CAMK1 CANT1 CAT CAV1 CAV2 CAVIN1 CBX2 CBX4 CBX7 CBX8 CCBE1 CCDC152 CCDC158 CCDC3 CCDC50 CCDC69 CCDC8 CCDC80 CCDC82 CCL2 CCL28 CCNA2 CCNB1 CCNB2 CCND1 CCND2 CCNE1 CCNE2 CCNF CD200 CD209 CD248 CD300LG CD302 CD34 CD36 CDC14B CDC20 CDC25A CDC25C CDC42EP2 CDC45 CDC7 CDCA2 CDCA3 CDCA4 CDCA5 CDCA8 CDH11 CDH13 CDH5 CDK1 CDK5R1 CDKN1C CDKN2C CDKN2D CDKN3 CDNF CDO1 CDT1 CEBPA CELF2 CELSR1 CELSR3 CENPA CENPE CENPF CENPI CENPL CENPM CENPN CENPO CENPP CEP55 CEP68 CERS2 CERS6 CFD CFH CFL2 CHAF1B CHEK1 CHL1 CHPF CHRDL1 CHST11 CHST3 CHST7 CIDEC CISH CIT CKAP2 CKAP2L CKS2 CLDN11 CLDN19 CLDN7 CLEC14A CLEC5A CLEC7A CLGN CLIC2 CLIP4 CLMP CLSPN CLTC CMTM7 CNRIP1 CNTFR COL12A1 COL14A1 COL1A1 COL1A2 COL23A1 COL2A1 COL3A1 COL5A1 COL5A2 COL8A1 CORO2B COX6C CPAMD8 CPM CPXM2 CRACD CREB3L4 CREB5 CRIM1 CRY2 CRYAB CRYBG3 CSRNP1 CSRNP3 CSRP1 CTHRC1 CTIF CTPS1 CTSD CTTNBP2 CTXN1 CX3CL1 CXCL10 CXCL12 CXCL2 CYB561 CYGB CYP26B1 CYP27B1 CYP2U1 CYP39A1 CYRIA CYRIB CYYR1 DAAM2 DAB2IP DARS2 DBF4 DBNDD1 DCAF10 DCAF13 DCDC2 DCPH1 DCTPP1 DCUN1D3 DDR2 DDX39A DENND1B DEPDC1B DGAT2 DHRS3 DHTKD1 DIAPH3 DIO1 DIXDC1 DKK3 DLC1 DLGAP5 DLL1 DLX2 DLX5 DMD DMGDH DMRT2 DMTN DNA2 DNAAF11 DNAAF3 DNAAF9 DNAJB4 DNAJC1 DNASE1L3 DNMT1 DOCK11 DONSON DPYSL2 DSCC1 DSN1 DST DTL DTX1 DUSP1 DUSP2 DUSP6 DZIP1L E2F1 E2F2 E2F8 EBF1 EBF2 EBF3 ECHDC1 ECHDC3 ECT2 EDA EDIL3 EDN1 EDN3 EDNRB EEPD1 EFEMP1 EFNA3 EFNA4 EFNB1 EFNB3 EGF EGFLAM EGLN3 EGR1 EGR2 EGR3 EHBP1 EHD2 EIF4EBP1 ELF5 ELMOD3 ELOVL3 EMCN EMILIN2 EMILIN3 EMP1 ENPP2 ENPP5 ENTPD7 EOGT EPAS1 EPB41L2 EPCAM EPDR1 EPHA2 EPHB1 EPHB2 EPRS1 EPSTI1 ERCC6L ERG ERMP1 ERRFI1 ESAM ESCO2 ESM1 ESPL1 ESR1 ESRP1 ETS2 ETV5 ETV7 EVC2 EXO1 EZH1 EZH2 EZR F2RL2 F3 F8 FAAP24 FABP4 FADS3 FAM107A FAM110A FAM111B FAM124A FAM13A FAM13C FAM180B FAM184A FAM234B FAM43A FAM89A FANCA FANCD2 FAP FAT2 FAT4 FBLN2 FBLN5 FBN2 FBXL16 FBXO2 FBXO32 FEN1 FERMT2 FFAR4 FGF1 FGF2 FGF7 FGFBP1 FGFR3 FGL2 FHL1 FHOD3 FIGN FKBP4 FLI1 FLRT2 FLVCR1 FN1 FNDC4 FOLR1 FOS FOSB FOXA1 FOXM1 FOXN3 FOXO1 FOXO6 FOXRED2 FREM1 FRMD3 FSIP1 FUT8 FXYD1 FXYD6 FZD2 FZD4 FZD7 G0S2 GABARAPL1 GAL GALNT12 GALNT6 GALNT7 GAS1 GAS2L3 GATA3 GBE1 GDF10 GDPD5 GFRA1 GGCT GHR GIMAP1 GIMAP6 GIMAP7 GINS1 GINS4 GIPC2 GLDN GLYAT GLYCTK GNAI1 GNAL GNG11 GNG2 GNG7 GOLGA8A GOLGA8B GOLM1 GPAM GPATCH2 GPC3 GPC4 GPD1 GPIHBP1 GPM6B GPR146 GPR160 GPR75 GPRASP1 GPRASP2 GPRC5B GPRIN1 GPSM2 GPX3 GRAMD2B GREB1L GREM2 GRIA4 GRK3 GRK5 GSN GSPT2 GTF2IRD1 GTSE1 GULP1 GXYLT2 GYG2 H1-3 H2AC11 H2AC20 H2AC6 H2AC7 H2AX H2AZ1 H2BC12 H2BC17 H2BC18 H2BC21 H2BC5 H2BC9 H3C4 H3C6 H4C16 H4C4 H4C5 H4C8 HABP4 HADH HAS3 HASPIN HBEGF HCAR2 HDGF HELLS HES6 HEY2 HEYL HIF3A HJURP HLF HMGA1 HMMR HOXA10 HOXA2 HOXA3 HOXA4 HOXA5 HOXA7 HOXA9 HOXC10 HOXC11 HOXC13 HOXD9 HPRT1 HSD17B11 HSD17B13 HSPA12A HSPA12B HSPB6 HSPB7 HYAL1 HYAL3 HYCC1 ID1 ID4 IFFO2 IGF1 IGSF10 IGSF3 IL11RA IL17RD IL33 IL36R IL6 INHBA INMT INPP1 INTS7 IQGAP3 IRS2 ISM1 ITGA10 ITGA11 ITGA9 ITGB1BP1 ITIH5 ITM2A ITPRIPL1 ITSN1 JADE1 JAM2 JPT1 JPT2 JUN JUNB KANK1 KAT2B KAZALD1 KCNAB1 KCNB1 KCNC4 KCNIP2 KCNJ11 KCNJ2 KCNJ8 KCNMB1 KCNS3 KCTD12 KDM4B KDM5B KIF11 KIF14 KIF15 KIF18A KIF18B KIF1A KIF20A KIF22 KIF24 KIF26A KIF2C KIF4A KIFC2 KIRREL1 KIT KL KLB KLF10 KLF15 KLF2 KLF4 KLF6 KLF8 KLF9 KLHL13 KLHL21 KLHL29 KLHL3 KLHL31 KNL1 KNSTRN KNTC1 KPNA2 KRT8 L3MBTL4 LAMA1 LAMA2 LAMA3 LAMA4 LAMB3 LAMC2 LAMC3 LAMP3 LAPTM4B LARP6 LCA5 LCAT LDB2 LDHB LDHD LDLRAD2 LEP LEPR LGR4 LGR6 LHFPL6 LHX6 LIF LIFR LIMS2 LINGO1 LIPE LMNB1 LMNB2 LMO2 LMO3 LONRF3 LOXL1 LOXL4 LPAR6 LPCAT2 LPL LRCH2 LRFN1 LRIG3 LRP1 LRP4 LRP8 LRRC15 LSM4 LTBP4 LURAP1 LVRN LY75 LYPLA1 LYVE1 MAB21L1 MACROH2A1 MAD2L1 MAF MAFF MAGEA3 MAGED2 MAMDC2 MAML2 MANEAL MAOA MAP2K6 MAP3K20 MAP3K8 MAP7D3 MAPK10 MAPK8IP2 MARCKSL1 MARK1 MATN2 MATN3 MAZ MBOAT2 MBOAT7 MCM10 MCM2 MCM4 MCM6 MCRIP2 MDK ME1 MEF2C MEIS2 MELK MEOX2 MEST MET MEX3A MFAP2 MFAP5 MFNG MGARP MGAT3 MGLL MICAL2 MICB MID1 MIS18A MKI67 MLXIPL MMD MME MMP11 MMP14 MND1 MOB3B MOCS1 MOXD1 MPDZ MPPED2 MPZ MRAS MRC1 MRGPRF MRPS30 MS4A4A MSI2 MSR1 MSRA MSRB3 MSX1 MT1E MT1X MTARC1 MTHFD2 MTURN MXRA7 MYBL1 MYBL2 MYC MYEOV MYH11 MYL9 MYLK MYZAP N4BP2L1 NACC1 NAP1L2 NAT14 NAV2 NCALD NCAPG NCAPG2 NCAPH NCMAP NCOA7 NDC80 NDRG2 NDUFAF6 NECAB3 NECTIN3 NEDD9 NEIL3 NEK2 NES NFIB NGFR NHERF1 NIPSNAP3B NKAPL NMB NMNAT2 NMT2 NMU NMUR1 NOVA2 NPHP3 NPNT NPR1 NPR3 NPTX2 NR3C1 NR3C2 NR4A1 NR4A3 NR5A2 NREP NRG1 NRG2 NRN1 NSF NSG1 NTRK2 NUCB2 NUF2 NUP210 NUSAP1 NVL OGFRL1 OIP5 OLFML1 OLR1 ORC1 ORC6 OSCAR OSR1 OTUB2 OXGR1 OXTR P2RY10 P3H2 P3H4 P4HA3 PACSIN1 PAK3 PALM PALMD PARD6B PARP1 PARPBP PC PCDH17 PCDH18 PCDH19 PCDHGB7 PCK1 PCNA PCOLCE2 PCSK5 PCSK6 PDE1B PDE2A PDE3B PDE7B PDGFA PDGFD PDGFRA PDK4 PDP2 PDXDC1 PDZD2 PDZD4 PEAR1 PECR PELI2 PEMT PER2 PFKFB3 PFKFB4 PGAP4 PGM1 PHLDA1 PHLDB1 PHLDB2 PHYHIP PID1 PIGR PIK3R1 PJVK PKD2 PKDCC PKMYT1 PLA2G5 PLAGL1 PLAU PLAUR PLEKHF2 PLEKHG5 PLEKHH2 PLEKHM3 PLIN1 PLK1 PLK4 PLPP3 PLPP4 PLSCR4 PLXNA4 PM20D2 PMM2 PNMA8B PNPLA2 PNPLA7 POC1A POLE2 POLR3K POP1 PPARA PPARG PPFIA3 PPL PPM1F PPM1H PPP1CA PPP1R12B PPP1R14A PPP1R15A PPP1R16B PPP1R1A PPP2R1B PPP4C PRC1 PRDM11 PRDM5 PRELP PREX2 PRIMA1 PRKAR2B PRKCA PRKD1 PRKN PRLR PRNP PROS1 PROX1 PRR15 PRRG3 PRRT2 PRSS22 PRSS23 PRX PSD3 PSENEN PSRC1 PTCH1 PTCH2 PTCHD1 PTGER3 PTGER4 PTGIS PTK6 PTN PTPN14 PTPRB PTPRM PTPRZ1 PTTG1 PTX3 PXDC1 PYCR1 PYGL QKI RAB11FIP4 RAB19 RAB31 RABIF RACGAP1 RAD21 RAD51 RAD51AP1 RAD54L RALGPS2 RAPGEF3 RAPGEFL1 RARA RARB RASA3 RASD1 RASGRF2 RASIP1 RASL10A RASL10B RASL11A RASL11B RASSF6 RASSF9 RBMS2 RBMS3 RBP7 RBPMS2 RCAN1 RCBTB2 RDH5 RECK RELN RELT REPS2 RET RETSAT RGL1 RGMA RGS2 RHBDL2 RHOJ RHOQ RHOU RIC3 RIMS3 RIMS4 RIPK4 RMI1 RNASE4 RNASEH2A RND3 RNF125 RNF150 RNF157 RNF39 ROBO4 RPL39L RRAGD RRM2 RSAD2 RSPO3 RTN4RL2 RUNDC3B RUNX1T1 RUNX2 S100A11 S100A4 S100B S1PR1 SAA1 SACK1D SACK1H SACS SAMD12 SAMD15 SAMD4A SAMD5 SAPCD2 SASH1 SATB1 SBK1 SCARA5 SCARF1 SCD SCN2B SCN4A SCN4B SDC1 SEC31B SELENOI SEMA3A SEMA3D SEMA3G SEMA5A SEMA6A SEMA6D SEPTIN3 SERPINE2 SERPING1 SFRP1 SFRP2 SFXN2 SFXN5 SGCE SGK1 SGO1 SH3BGRL2 SH3D19 SH3RF2 SHANK3 SHCBP1 SHE SHISA9 SIAH2 SIGLEC14 SIK2 SIRPA SIX3 SIX4 SKA1 SKA2 SLC10A6 SLC12A8 SLC16A3 SLC16A7 SLC19A3 SLC1A2 SLC1A3 SLC20A1 SLC22A3 SLC25A25 SLC25A27 SLC29A4 SLC2A1 SLC2A12 SLC2A4 SLC35A2 SLC35G2 SLC39A11 SLC39A6 SLC52A2 SLC6A9 SLC7A2 SLC7A5 SLC7A8 SLIT2 SLIT3 SMAD9 SMC4 SMIM10 SMS SNCA SNCG SNX21 SOBP SOCS3 SORBS1 SORBS2 SOSTDC1 SOX17 SOX5 SOX7 SPAG1 SPAG5 SPC24 SPC25 SPEF1 SPOCK1 SPP1 SPRY1 SPRY2 SPTBN1 SRD5A3 SRP9 SRPX SSPN SSX2IP ST6GAL2 ST6GALNAC3 ST6GALNAC6 ST8SIA2 STAC2 STARD9 STAT5A STAT5B STBD1 STIL STMN1 STON1 STOX2 STRBP STX11 STX1A STXBP1 STXBP2 SULF2 SVEP1 SYN2 SYNDIG1 SYNE1 SYNM SYNPO SYT17 SYT9 TACC1 TACC3 TAGLN TAL1 TAMALIN TBC1D4 TBC1D9 TBX15 TCEAL7 TCF15 TCF19 TCF7L1 TDRKH TEF TESC TESMIN TFPI TGFBR2 TGFBR3 THBS2 THRA THRB THSD7B THY1 TIMM17A TINAGL1 TIPARP TJP3 TK1 TK2 TLCD2 TLE4 TLL1 TLN2 TLR4 TMED3 TMEM100 TMEM132C TMEM170B TMEM184A TMEM220 TMEM37 TMEM47 TMEM63B TMEM63C TMEM97 TMOD1 TMPRSS2 TMT1A TMTC1 TNFRSF10D TNFSF4 TNS1 TNS4 TP53INP1 TP63 TPD52 TPPP TPPP3 TPX2 TRERF1 TRIB3 TRIM11 TRIM2 TRIM29 TRIM58 TRIM59 TRIP13 TRNP1 TROAP TRPC1 TRPS1 TSHZ2 TSLP TSPAN1 TSPAN11 TSPAN13 TSPAN7 TTC28 TTK TTLL12 TUBA1C TUBB6 TUBG1 TWIST1 TXNIP TYMS TYRO3 UBD UBE2C UBE2S UBE2T UGP2 UHRF1 UNC5B USHBP1 UTRN VAV3 VCAN VGLL3 VIM VIPR1 VLDLR VOPP1 VSIR VSNL1 WASF3 WDR62 WLS WNT7B WTIP XPNPEP2 XRCC2 ZBTB16 ZC3H12C ZCCHC24 ZDBF2 ZEB2 ZFP36 ZFP36L2 ZFP69B ZNF106 ZNF219 ZNF239 ZNF366 ZNF367 ZNF502 ZNF540 ZNF552 ZNF587 ZNF587B ZNF662 ZNF677 ZNF681 ZNF703 ZNF93 ZWILCH ZWINT ZYG11A

Column: Data_Sheet_1.xls-Table_S3-Supplementary_table_S3_Seeds_Breast_cancer_associated_known_genes_that_are_mapped_to_SLGCeNBC
Caption: lncRNAs and 13,356 PCGs. Processed gene expression data and clinical data were provided in **Supplementary Material**  Click here for additional data file
Genes (39): ABCB1 ADH1B ADRB2 AURKA BARD1 BRIP1 BUB1 BUB1B CAT CCND1 CDT1 CENPE CXCL12 ESR1 FANCA FANCD2 GHR IGF1 IL6 IRS2 LEP LEPR LPL LRP1 MAD2L1 MYC NR3C1 PARP1 PPARG PPP2R1B PRLR PTTG1 RAD51 RECK TGFBR2 TNFRSF10D TTK TYMS XRCC2

Column: fgene-12-664393.nxml--Symbol_2
Caption: the network and listed the top 20 nodes of degree, betweenness, and closeness, respectively (**Table 1**)  The top 20 lncRNAs/PCGs in degree, betweenness, and closenessCACHD1TMEM220CRIM1DMDCEP68STAT5BADAMTS5RBMS2TGFBR3PLAGL1LIFRCDC14BC20orf194*LINC00641ANKRD29TTC28NR3C2RUNX1T1PTPN14EZH1
Genes (19): ADAMTS5 ANKRD29 CACHD1 CDC14B CEP68 CRIM1 DMD DNAAF9 EZH1 LIFR NR3C2 PLAGL1 PTPN14 RBMS2 RUNX1T1 STAT5B TGFBR3 TMEM220 TTC28
